Paper: PMC10353998 (part 23 of 25)
Gene lists read by software from the paper's tables and supplementary files (Rummagene). Names were converted to human gene symbols, whatever the organism studied; row order is not kept.

Column: 41467_2023_39965_MOESM12_ESM.xlsx-A5SS_WTvsNLS_R634Q-Unnamed_1
Caption: and exon skipping events 277 compared to 536, respectively, Supplementary Fig. 4g–i, Supplementary Data **9**  Supplementary Data 9
Genes (2250): MTHFSD, PAXIP1, TADA2A, PTPRU, PSME3IP1, HDAC7, GOSR2, BACE2, MVD, MAD2L2, FBXL2, MAP3K3, MYO19, RBM3, NRG4, EPB41L2, AQR, MAPK3, ATP5F1A, ABHD17A, IFI6, NEK9, ZNF610, ECI2, CPEB3, LMF1, IKBKB, IL32, HECTD4, ATP2C1, CALCOCO1, CAST, IL6ST, PHC3, MINK1, SMARCA1, ELP5, EZH1, EIF5B, ANAPC15, FKTN, CAPN2, NADK, UBE2N, ARIH2, RPL19, ATP5MF, UBR3, C12orf57, MTARC1, ST6GALNAC6, STX10, LMBR1L, AGPAT1, YWHAE, HP1BP3, HADH, CES2, PARN, TRPM7, CENPX, CSNK1G2, FZR1, DNAJC16, ARL6IP1, THOC7, ESPL1, NAA10, PRPS2, NUCLEOLIN, RNASEK, ATP8B3, NUB1, SH3BP2, DENND10, TRPC4, ODF2, NPEPPS, ATP5MG, NF2, GPN3, CERS5, SLC7A7, NAA16, ACTR1B, CEP170, PMPCB, CCDC88A, SLC8B1, IQCB1, QTRT2, NLE1, CELF2, COP1, CDK5RAP3, MATR3, STARD5, ADAM9, GIT2, ING4, NPEPL1, RPGR, ENPP2, CLPTM1, NPC2, ADAMTS19, GAPDH, DMAP1, POLR2J3, MKNK1, INPP5B, MTO1, SLC4A11, BUD23, JTB, PCDH7, GOLGA4, EFTUD2, GSTK1, HARS2, PFKP, MYCBP2, MGLL, FPGS, FES, XBP1, U2SURP, LDAH, SSR3, HFM1, ATF7, PCBP4, BUB1B, OSBPL1A, PPP2R3C, ZSCAN5A, NDUFB9, MYH7B, VCPKMT, C19orf47, WDR46, SRRM1, COX4I1, MRTFB, BTBD10, NEDD8, YY1AP1, FAABTP, DRP2, BPTF, SNX25, TGFBI, GPRASP3, GLOD4, COPS3, PLSCR3, COCH, CSTF1, MFAP4, JMJD8, ZNF641, ZNF33A, DNAJC13, NCKAP1, DEDD2, ITGA11, RBM5, SALL4, PLK3, MKS1, ZMYM5, ATXN3, EOGT, FKBP10, COPS6, DISC1, IFT80, PBK, MUS81, JPT2, RAPGEF2, FAN1, PRRC2C, ADAMTS18, NKAPD1, MTRR, NDUFA13, DHRS12, SKP2, CLDND1, PLPPR2, MTAP, SUV39H2, CNOT6L, RPS2, TMEM94, SDHC, CSAD, TUBG1, REPS1, CRELD1, IMP4, TMEM176A, PRKAR1A, IRF2BP2, PPARGC1A, KLHL17, TKT, KDM6A, ECT2, MYB, ATP7B, TTC31, CACTIN, LGI1, CLTC, KLHDC8B, PFKM, NOP16, ABCD4, HNRNPH1, NADSYN1, ZNF598, UBE2K, RPUSD1, FOXP1, BTAF1, TP53I3, CLN6, DPP7, HAUS4, ARMC10, TBC1D8, RPS16, MED12, CABIN1, ESYT3, TTC14, IFI27L1, ARMCX4, GCDH, NCDN, COPS7A, GBF1, FKBP5, SMPD1, RNF220, TOMM5, EIF3F, MYRF, CASK, NCBP3, AFG2B, AURKA, PPIA, NRP1, ADGRL4, MAPK12, SIDT2, TSPAN17, RBMS1, GGA1, NDUFS2, ABHD11, NACA, PABIR3, FLOT2, ZXDC, RIT1, SKP1, SYNGR1, FPGT, ARMCX5-GPRASP2, GART, NME6, NFATC1, SRSF5, ACAA2, MARK2, RABL2A, ARIH1, SMARCB1, GLA, ARHGDIA, MALT1, MIA2, TRIM24, TRMT10B, PPFIBP1, MCOLN3, ZNF596, TTF2, ITPRID2, CNKSR1, GPS1, FAT1, SYTL2, BCL7A, UBE4A, PTPN4, OTUD5, CTNND1, TMEM106C, ETF1, PAIP1, TMEM161B, ADGRL2, CYLD, FANCI, SCN8A, SSBP1, SLC4A9, RNF126, NME3, RMND5B, SDR39U1, EHMT2, CDV3, PVR, BRPF1, ZMYM3, SZT2, ZNF695, ERCC8, ZGPAT, MBD5, HUWE1, RABGAP1L, DLG1, CYB561, CS, LMAN2, TUBGCP4, BIRC2, MICAL1, DVL1, MRRF, BICD1, TP53BP1, BLTP1, ACO1, AEBP1, PTCD3, COMMD6, RPSA, DDX3X, MRPL11, APEX1, CD151, TDRKH, TACC2, NETO2, PSEN1, TARBP2, LRRC28, CHMP4A, ARHGAP9, MGA, SEC23B, NUCB2, AKTIP, RTN2, QARS1, TIRAP, SS18, NMT1, RPS8, AKAP8L, TRIP12, GMFB, UBXN1, DCX, WASHC5, PTPRZ1, PCK2, WDR4, CAMK2D, OGFOD3, THBS3, FTSJ3, NDRG2, MTRF1L, SUCLG1, CPT2, TNNT2, KDM2A, ADAM11, PAQR6, INTS14, TLN2, USB1, PTPRH, CHD4, DHPS, SCAF8, COL16A1, SURF2, C9orf78, HSPA9, FAM219B, SMARCD3, MMS19, HARS1, COMMD2, GUK1, RNF187, SHPRH, PSMC3IP, ANGPT1, SNRPA, GTF3C4, DOC2A, PYROXD2, ADAMTS10, ARHGAP19, UQCC1, NAA60, CSPP1, FAM149B1, GYG1, PARD3, PDCD6, TRAF4, ART5, RBBP5, PANK2, GMPPB, DBNL, SNX15, PCNX4, STARD4, CAB39, NFKBIL1, TM6SF1, ARFGAP2, HPS5, INTS6L, SH3GLB1, SFSWAP, ZCCHC17, INPP4B, ITGB1, ERBB2, DRC3, HSD17B4, CPS1, ATP6AP2, AARS1, NIT2, SYNE2, PTPDC1, WDR19, SLC25A37, CDIP1, NT5C2, ACOX1, SRSF1, ST7, ZNF148, GTF3C1, EFCAB13, RPS3, FAXDC2, SIPA1L2, LARS1, MAGED4, RBIS, RPUSD3, CENATAC, ACSF3, TNNI3, ERC1, CBLB, TRIT1, AGL, PHACTR4, CPT1C, OGFOD1, DBNDD2, ATRIP, TXNRD1, CCDC191, S100A6, TRMT1, E2F8, CLN8, SLC50A1, SAFB2, FSIP2, POLE, GMIP, MARVELD3, HSP90AA1, ERBIN, ADPRM, ST3GAL4, RSL24D1, ANKRD13B, SHKBP1, RAD9A, PPFIBP2, RPS3A, MAPKAP1, MTMR2, POLR3G, RNF146, UFM1, TRIM2, COL6A6, NONO, HMBS, TACC1, ELMOD3, LAMA1, PLRG1, ARHGEF5, TMEM9, WDR35, ZBED11, NELFCD, HNRNPU, ATOSA, E2F4, STAT6, IL4I1, USP54, DENND4A, CDK7, SCRN2, RPAIN, MRPL24, KLHL24, UBQLN1, RB1CC1, ZFAND4, CALD1, LDB2, SIRT6, MYL7, AGER, SHF, DPM1, NDRG4, MTF2, MCM4, P4HA2, CENPK, EPS8L2, EXD3, YJU2B, TIA1, CDH1, RACK1, SDAD1, ITFG2, DNAJC27, PIH1D1, FDXR, CTDSP2, HELZ, CNOT2, SYNCRIP, NEMP1, EIF1AD, TGFB1, FKBP2, IFI35, ANXA2, GPSM2, CPSF3, SMG9, NEK3, PARL, PRPF40A, MID2, CENPC, SPATA20, NFS1, ZNF561, ZFAND2B, TRAPPC14, CLCN5, PNPLA8, CAMK2G, PDXDC1, PIGN, RIOK3, PNPLA6, NDUFV2, ALG9, TCEAL4, ACAD9, DYRK1A, CHCHD7, MPP7, UQCRH, BZW1, NCK1, ZMYM2, C18orf54, TCTN1, RSKR, CLK3, SSX2IP, PHYHD1, DMTF1, MAP3K12, COPS5, DAPK1, IMPA2, RAB15, NCKIPSD, FECH, ZNF544, TFDP1, ZSWIM8, WNK1, RHOT2, AFMID, DPAGT1, SPECC1, DDX55, POR, LCA5, UNKL, RPL13A, AKT2, SPATA6, TCIRG1, RMND1, RBM10, EMC1, CBLC, SLC25A19, SIRPA, DCAF5, CFAP251, KLK13, ZNF180, GOLGA1, ERICH1, NUMA1, RPL30, CEP131, RGS9, SCARB1, METTL14, NAP1L1, TMUB2, AFTPH, GALT, WIPI1, RPP21, HMGA1, MRPL9, CNN2, KDM5B, ZNF292, BAZ2A, CLK4, TMEM245, C3, SLC22A17, PTBP2, PLEKHH3, GLMP, STRADA, PDCD2L, GDNF, FLNA, HNRNPC, PAFAH1B1, EOLA1, ZNF740, ILF2, ZNF302, CCHCR1, PPP1R9A, ZNF552, SCRIB, FBXO44, CUL7, HSCB, IDH3A, ALDH18A1, FAM91A1, PHF5A, WDR18, ABHD3, SULT1A1, USP48, STK38L, PHB1, CHD7, AQP3, OBSCN, TPP2, PRKAG1, FASTKD2, DUS1L, WHR1, INTS10, ADGRV1, PLAGL1, CPNE1, BZW2, RPL6, HERPUD1, MIER1, KPNA6, YAP1, EEF1G, CACNA1C, PES1, PSMA4, NECAB3, CTSH, RNF19A, ZNF664, BCAP31, CIAO3, MTX1, ZNF592, SMARCC2, RCC1, APRT, TMEM177, ENO3, DCAF1, NBPF26, NSD3, VCF2, FANCA, USP53, TM2D2, PIDD1, PLK4, TRMT2B, MLH1, CEP295, B4GALT4, BEND7, MADD, SF3B1, RPN2, TRO, DUS4L-BCAP29, CHD9, SLX9, HMOX2, POLI, PPFIA1, CIZ1, PRPSAP1, NDUFS3, TAMALIN, SCFD1, EDN3, KATNB1, RNF214, NOP56, RNF215, RRAGB, ROBO1, ZIK1, EPB41L3, ZNF266, TCF7, TRH, DENND5A, SLC29A3, CCDC159, POLM, FNTB, MATCAP1, SEPTIN10, LIN54, DCTN1, CDC73, LRSAM1, CES4A, TNRC6C, NCOA3, MYL6, ZNF765, KREMEN1, TRAPPC6A, ATP6V1D, APLP2, BRF1, AFP, PSMD1, PPP1CA, SPIDR, OLAH, ANK1, TBCD, MED22, COPB2, PARPBP, OSBPL3, AUTS2, PLCE1, AHDC1, ABCB8, CDK5RAP2, EXOSC10, IRF3, EPOR, FRMD6, COA1, GCNT2, RAB5IF, IWS1, ZNF276, DCAF11, PBRM1, SLTM, EIF2B5, ZWINT, FGFR1, STT3A, HDAC10, MDK, WIPI2, ZNF879, DNAJC7, ANK3, CCDC14, ASH1L, VEGFA, KTN1, HIPK1, HEXD, ARHGAP11A, TMEM230, SACM1L, LIAS, UNC5D, ZKSCAN8, TFG, CNTROB, HNRNPA1, PRKRA, STUB1, PPT1, CHID1, NT5C, NUBP2, GPI, SETD2, TSLIG1, ZFP62, KIF22, NHEJ1, PUM1, DMAC2, PACRGL, TPRKB, SLAIN1, RPS24, TOP3A, DDX19A, AFF2, EFR3A, AP1G2, SYNE1, ABCF3, SH3YL1, MTHFD2, NAT9, CFAP410, ADAM10, TRNT1, FIP1L1, B3GALNT1, KALRN, C8orf76, EML6, CFL2, ZNF229, VPS52, GORASP1, TTC8, TMTC3, PARP1, PCYT1A, PEX19, IREB2, UGGT1, KHDRBS1, TAF1, SEC31A, PLPBP, AIRIM, WBP1, CDK11B, TIMM50, NRP2, EIF4G1, INTS8, TRA2A, CCNDBP1, RAB10, ILKAP, ACAA1, TRERF1, EEF1AKMT2, HSD17B12, PIGV, DGKA, MLF1, ANKRD12, MST1, DDX1, SCN9A, PACS2, WWC2, SLC25A38, MYL3, ADSL, SEC11C, ADARB1, TMEM134, CAMKK2, ZNF101, NOLC1, HEMK1, LCOR, UFD1, PPIE, HMGN1, UBE2T, ANO9, DDX46, UBE2J2, EXOSC2, SPTAN1, PTK2, CAPN3, MRPS11, RNF123, PLD2, NEK6, GARS1, RMP64, LRCH3, WDR74, GSK3A, NECAP2, DCUN1D1, PPP2CB, EIF3I, XPO5, RWDD3, ATG16L1, DVL2, DCTN2, TXNDC9, LGALS3BP, TBC1D7, MID1, MRTFA, CLEC2D, PTGDS, DECR2, SP2, BANP, ATF7IP2, TRAPPC11, CUL2, TMTC4, PDE4DIP, SEMA4B, BRWD1, DHX29, EPB41, SEPTIN2, EHMT1, HNRNPH3, BACC1, STX4, MYO15B, CIRBP, ZNF649, RPL7L1, AFAP1L2, CTSL, DPP4, USF2, CNOT12, PIGG, PTPN13, TUBGCP6, TRIM7, RANBP3, FOXN3, CARS1, KRAS, RPL7A, CDK11A, ZNF415, SEC14L1, NR1H4, GMPPA, DDR1, AP5S1, HMGN3, ALG6, ITGA7, SSBP4, DEF8, MINDY2, RPS6KB2, SLC37A4, COQ8B, TRPT1, ODAD1, TSFM, ISYNA1, ADD1, FAM185A, SPATA6L, SMARCA4, STAT2, NDUFV1, SLC4A7, SORD, UBAP2L, CASP3, SUMF2, NME4, SESTD1, ARHGAP22, MARK3, RNF38, BIRC5, NCSTN, PIGA, PEX5, FIBP, METTL23, CDK10, SLC12A6, LRRC49, ZNF66, PTGS1, FXYD5, TXNDC17, BCS1L, GRINA, POLD1, LRRCC1, ITPA, CEP63, CARD8, HEY1, CTSF, HDAC6, PHYH, CLASRP, YIF1B, NNT, DNAJB1, ZNF621, ELMO2, CASP8, BOC, AMZ2, CDKN1C, CTSC, CTSD, IP6K2, NELFA, MOCS2, WDR26, PHLDB1, PHOSPHO2, RNPS1, RSRP1, ZNF202, ZNF696, NAA38, PTCD2, CYREN, POLG, ING5, RPS25, CHD3, PRMT5, ZNF638, STK16, BEST1, ADAMTSL5, HPS3, PARP9, ETS2, MGST1, MTERF4, OPN3, PMS1, VPS28, LANCL1, CENPN, PODXL, DMAC2L, MRPL21, LNPK, MTERF1, POMT2, TLE1, IL1B, VAMP4, COQ6, ZNF559, SERF2, TSN, RREB1, BRD8, KLC1, ASAH1, CPEB2, CCNT2, IQCC, MAPKAPK5, ACTL6A, SLC2A6, MOSPD1, ZNF207, MAP3K4, ZNF827, ADCY9, CDK18, RCAN3, GTF2B, PCMTD1, EIF3K, HYOU1, PLCD1, CABYR, UBE2I, KHSRP, SMC4, CREB3L4, TCEA1, POT1, DPH7, EIF3CL, ATG4D, PLEKHB2, C2orf92, EIF4A1, EIF4B, NMD3, ULK3, ATG4C, ANKRD42, KIT, MAU2, ITCH, LAMB1, CHMP2B, PPIF, RPUSD4, ZNF711, CIC, STARD3, PSMD4, TTC19, NAE1, ATP13A2, POGLUT1, RAB34, XPO1, USP9X, LIG1, USP37, ATXN2, DDX47, CIT, KRABD4, LZTR1, PIN4, TCF3, ARHGEF40, DENND4C, IPO4, POMT1, ELF3, DLG4, ITPR1, IQCJ-SCHIP1, NEK7, TTLL4, POPDC2, LETMD1, TSEN15, EXOSC1, CAPN10, PITRM1, TRIM45, ADCY7, IFTAP, RPS6KA4, RINT1, SOX6, FAHD2A, TMEM208, BCLAF3, DNMT1, ST3GAL3, FAM193B, RCN1, FCF1, SMARCE1, UTP4, ZNF35, MFF, TMEM126A, R3HDM4, SLC39A11, TYW5, MICALL1, IKZF2, KDM5C, GNL3, IFT22, WDR90, RAP1B, ZSCAN25, SH3BP1, WDR45, OSBPL2, PLEKHH1, ZNF30, RPL17, FHIP1B, SNAPC5, PLD3, CDK16, RPL21, SPEG, NDUFS1, POP5, MCTS1, NBPF3, PUS7, CUTA, HSPD1, RNF170, POLL, TSR1, HMCN1, ZFP90, PHKG2, TMEM170A, NBPF12, RNF13, FGFR2, TMX1, PLXND1, EFCAB14, CTNNB1, ZMYND8, XPNPEP1, SCN3B, GARNL3, LRP1, SORBS1, NARF, CLIP4, RFC5, ZBTB35, FBXL19, VARS1, HOOK2, SPACA6, SASH1, ALKBH6, NRXN1, MFAP2, GTF2A1L, RAD51C, RPL15, KLF7, TANGO2, KRTCAP2, RPL28, SETDB1, ARRDC1, RABGGTA, UBE2D4, GABPB1, ADGRB2, SLU7, INTS2, BTBD19, USP32, BRCA1, BTN2A2, OPA1, ITGA3, PDZD4, HECTD1, USP21, DLGAP4, FGFR4, ATP11B, UPF1, HAX1, TMEM254, NIN, KIFBP, PHGDH, ZNF160, ADGRG1, ZHX3, GAPVD1, NFATC4, GNPDA1, UMPS, RPS20, NEK11, SELENOF, PRORP, TRRAP, DIS3L2, SSR2, CUL4B, BCR, ERAL1, GPR107, PAK4, RPS12, COPB1, HMGN2, METTL4, CERT1, USF1, PCNT, SNF8, CLINT1, DBN1, ZSCAN26, RPL41, CCDC120, OSBPL9, MARS1, MPI, NT5DC2, CARD19, CPLANE1, CCNL1, BIRC6, LMNA, PILRB, NFAT5, ARFIP2, HUS1, RAB3IP, TCEAL1, TRAPPC6B, PFDN5, LRBA, RWDD2B, KMT2D, PASK, TAF6, AFDN, SIRT5, CLCN6, FASTK, FUZ, SLC38A9, MAP3K9, SF1, PBX4, TVP23B, ECHDC1, INTS11, ALDH7A1, TOP6BL, IMPDH2, CHD2, CACNA1G, BSCL2, CHD1L, FXYD6, CLPX, SUN2, BCORL1, DRAP1, FBRSL1, HDAC9, MAPK10, NUP98, SEMA4G, PDPN, ANXA4, SLC26A6, SUGP1, NBPF9, FBL, PRKCSH, ZNF559-ZNF177, DPY30, NT5C3B, PML, HNRNPA2B1, SMARCA2, PCNX1, RPLP0, WDR73, IFT56, RELL2, KBTBD2, THRB, CEP290, EEF1D, ENOSF1, YIPF3, PPP4R3A, MED15, GNAS, CCDC7, THUMPD2, NME7, STARD10, CACNA1H, PI4KA, AP4M1, BBS2, GON4L, ADPGK, SLC35A2, MAP4K4, CEP41, DISP1, POPDC3, MBD4, CEMIP2, PPM1K, FAM227A, LMO3, CYP2D7, NTAQ1, ALG1, CSPG5, PPP6R3, TSPAN4, BCL2L11, ELP1, ATP5PO, CEP164, ZZEF1, NPIPA1, SPIN3, EWSR1, RABGGTB, POFUT2, C6orf136, COX7C, ACTB, PHC2, EIF3E, EMC4, MAPK8IP3, WTAP, APOC1, COPG1, SVIL, DHCR7, CEP95, PEA15, YPEL1, MAGIX, LCLAT1, ZNF195, KIAA1191, ZNF652, ALDH3A2, KIZ, PCSK6, PSMD6, EYA4, GMPR2, CLSTN1, VRK3, SRSF2, RALGDS, FAM171A2, CCDC57, SGTA, AASS, DST, SLC36A4, SCARB2, ALG11, VAMP7, PHB2, NTMT1, ZFAND1, PKM, NDUFAF7, CDC42SE2, SNX11, RAD51AP1, SMARCD2, ZC3H18, ACO2, MAGI2, CNOT1, GRHPR, SDCBP, DUS3L, OS9, ADH5, NUDT4, YPEL5, LARP7, NEDD1, LMLN, MBD1, CCDC68, PHRF1, PROSER3, ZNF461, ZNF232, NPL, PGAP2, GIGYF2, SETD5, RAD21, MPRIP, UBE2D3, FCGRT, EIF2D, PCM1, ERI2, FAM111A, ABRAXAS1, GSTZ1, TMEM150A, TMEM258, SIGMAR1, MRPL55, ARPC1B, SLC39A13, CTSB, CHTF18, CEP104, MLX, TRMT6, IFT81, DMKN, CHLSN, RPL3, GPR108, CPSF7, IRF2, DNAJC24, KAT2A, CLPP, TMEM33, CNIH2, TM2D3, RFNG, ZNF230, DEDD, ATAD2B, DBF4, ALMS1, POLG2, DNHD1, LMBR1, HDHD2, DLST, DDX41, WNK3, GSS, POLR1C, TSC1, HM13, C5orf22, DDX56, AKR1B1, INSIG2, MOGS, CEP120, ZNF606, ABR, YDJC, ROGDI, CYTH2, TMEM98, CILK1, TOX4, WIPF2, ZNF135, OSGEP, TM7SF2, DAB1, ANKZF1, ERMAP, HSPB7, DRG2, AAAS, SAMD4A, WDR41, FLNB, VPS50, UBE2H, AMT, RNF25, THAP9, UBE2Z, PARP2, POLR1B, STK40, MYD88, STK25, CHIC2, TAF1D, TRAPPC4, CLMN, ZNF235, CLIP1, XRRA1, STX5, BSDC1, AKAP9, NCOR1, U2AF1L4, SUOX, LAMTOR4, IFT172, FLOT1, PSMA7, RBM39, WT1, KIF21A, PABPC1, DCXR, BGN, MGAT4C, TMEM68, COMMD4, GPRASP1, CINP, TCTN2, METTL8, KPNA2, BLOC1S6, SS18L1, PRMT1, SERHL2, SAMD11, TOM1, STOX1, MIB2, TMBIM6, FIGNL1, ITSN1, TCF7L2, ZNF493, BAIAP2, GPRC5C, DPH2, IL17RC, NDUFA10, IRAK4, SEMA3B, ATR, PSMD13, ADGRG2, POP4, UBE3A, PNISR, CLDN12, BCO2, CBFB, SGO1, COL6A3, ARHGAP26, NCOR2, COL2A1, DOCK7, UNC45A, R3HDM1, SULT1A4, IMMT, UTY, FAAP100, GCFC2, PPP2R2D, PSMD11, ARMH3, PCGF2, NEIL2, KAT6A, YTHDF2, VPS29, MYO6, TECPR1, TMF1, EEF1A1, CNOT6, ABCA7, MORC2, TTI1, CLCC1, ANXA5, RAI14, POLR2G, PDGFRB, POLR2E, GDAP1, SORBS3, TMEM218, BRSK1, SNRNP70, TRIM6, ZNF3, ADISSP, SCAPER, SLCO1A2, EMP3, HTT, CCNQ, SLC12A4, TINAGL1, FBXL12, EPC1, PLEC, SNX14, ENTR1, NAA50, UPP1, FIG4, CLN3, MTA3, SLC9A6, ADAM19, TPCN1, PHC1, DNTTIP1, LYN, NTAN1, MAEA, TALDO1, GBP3, NKIRAS1, FKBP1B, TSEN34, AIF1L, ADAR, MYL6B, ARL6IP4, ANAPC4, PPIH, CIBAR1, DESI2, PCID2, MRPL38, ZC3H11A, NUDT12, MECR, NLN, UIMC1, DCUN1D4, OTULIN, OBSL1, INTS1, RDH11, AMHR2, MARF1, DYNC1H1, XPOT, APBA2, NFIB, TFRC, SORBS2, LCMT1, FAM193A, SOX5, ABCG1, SLC25A45, KCNAB2, MSANTD2, BEAN1, TNNI1, IRF9, CLIP2, GOSR1, GGA2, PQBP1, AREL1, DPH1, SNX17, PPP1R37, EPB41L4A, KNSTRN, RDH13, BBX, SLC11A2, USP8, ZFYVE26, DNAH14, AACS, LIG3, CYB561D2, ATAD2, TNS2, COQ7, AP1G1, NDUFB10, SPINT1, TGFBR3, PTPA, ZDHHC4, C1QTNF3, YBX3, PPP2R2A, ANKRD29, CPZ, CMTR1, DHDDS, STAT3, MRPL52, EIF3L, FBXO38, GLTP, H3-3B, ALDOA, ATG9A, ZNF37A, MXI1, U2AF2, NUDT16L1, PKD1, AURKB, BIVM, MB, CSNK2A1, ZNF761, LAS1L, PAXBP1, PLXNB2, UROD, THOC5, MORN2, RSRC2, RSRC1, SRSF11, PRP4K, PLEKHH2, DAB2, FASTKD4, NEURL4, SLC35A3, CTIF, KIF2A, TCF4, FOCAD, PTK7, COL27A1, HEXA, GET1, TASP1, ZFPL1, CEP78, ZNF707, SELENOW, NDUFS8, CDC42SE1, ERCC3, NAB1, ZNF418, BABAM1, PON2, COX7A2, TAX1BP1, VMA12, CDAN1, HAUS5, ANAPC5, FNTA, USP13, HPS4, KMT2A, NOAZFP, MYL4, TNNT1, STK36, ENTPD5, ZNF382, INTS7, PELP1, CCNG1, ENTPD4, PTK2B, GOLGB1, BCAR1, DAG1, PPFIA2, CHD8, ANKHD1, KLHDC4, MSTO1, NDRG1, SLC67A2, EEF2K, ENSA, ITGB1BP1, SOD2, TBCE, PLSCR5, RASA4, ASAP3, RNF185, FAF2, SKIL, ABCA5, MERTK, SAE1, PLD5, G3BP2, EOLA2, MCM8, IDUA, ZNF527, EPSTI1, REST, BECN1, TEK, CNOT8, CCDC66, SLIRP, DEPDC5, PCDH18, DHRS2, ANAPC11, CWC25, PSMD9, SNRPN, SYVN1, FERMT1, HSPB1, ROBO3, PPP1R7, HYI, NFRKB, SPAG16, WDR91, MCMBP, HSD11B1L, TVP23C, NFE2L1, KDM5D, USP5, HK1, TEX9, CARF, MRNIP, EPS15L1, FANCL, MDP1, NR3C1, DNAAF3, CGRRF1, AP1S3, TENT4B, ZMAT2, SEPTIN4, IGHMBP2, MEN1, DAPK2, FLACC1, EXOSC9, CNBP, BCAS3, ASCC2, TRMT11, N4BP2L2, RABGAP1, FBLIM1, STX16, RFX5, SAMHD1, POLR3H, TCF25, FXR2, EXOG, ZNF384, ZNF528, BDH2, SAAL1, PLCD4, EPB42, TATDN1, ARL16, RBMS2, TLE3, THOC2, LRRC75B, CBX1, SPATA7, MAP4, ZC3H14, UBE2V1, COG4, CUL4A, FXYD7, MDM2, CCNL2, RPS19, PRRT2, DHFR2, NGLY1, HNRNPM, IL7, RALGAPA1, NPHP1, TTC21A, TMEM87A, GEMIN2, EIF3G, NALCN, GABARAPL1, SND1, PRPSAP2, NABP1, SH3D19, FRMD5, RAD52, SH3RF2, LCORL, SGCE, PAN2, PIGT, CD46, LDB1, FARSA, RABL2B, MOB4, GEMIN8, LONP1, GTF2H2C, MDH2, NAPRT, ZCRB1, ZNF383, HSPA12A, MAP3K13, ROCK2, DCTD, SLC6A9, SUMO3, TAF15, ZNF410, POLR2F, PCCB, PABPC4, TBL2, FBXO9, KAT6B, MTIF2, VCL, LOC102724594, MAP2K6, MAN1B1, GOLGA3, HLA-A, ZNF484, CYB5R5, GADD45B, NPM1, NIT1, SMG7, KIAA0586, TMEM175, CXXC1, DLG2, LTBP1, GORASP2, HNRNPA3, PPP1R12A, WASHC4, DDX51, RLIG1, CCDC91, APLF, KANK2, CALCOCO2, PTMA, FAR1, CNDP2, LARP1, SREBF1, PLEKHM2, KCTD18, SRSF7, PLCB2, ATP6AP1, MLF2, SLC41A3, EEF1B2, UBE3B, ZMYM1, MAN2A2, RAB17, TOP3B, TPM1, OSGEPL1, BRAF, ABTB1, DNAJC19, ZC3HAV1, CHMP1A, CALM2, CNOT4, PGM3, RHOC, DAP3, HTRA2, ATPSCKMT, CEP162, OCIAD1, NUP50, RCHY1, G3BP1, ZDHHC16, APTX, SIKE1, KIAA0319L, STK11IP, KMT2C, SMC6, HDLBP, DNAJC17, NDUFB8, TWNK, CA14, RIMS1, FAM219A, TEAD2, WWC1, EZH2, EIF4G2, METTL26, GAA, HECTD3, HMG20A, PEX1, CYSLTR2, KRT7, SLC25A3, MGAT4B, INPP4A, ADAMTS6, JPT1, ALG13, MICAL2, LSS, PFKFB4, MRPL43, DGLUCY, PUS7L, TESC, TBCB, MAPRE3, TANC2, CAPG, ZNF821, PTBP3, MYO9A, ISY1, NELFE, TSTD2, MFSD11, RPS15A, TMC4, SPATA18, NDUFA5, IVD, BCL9, ACAT1, HSD3B7, PCMT1, INPP5F, HGS, DDX5, PRMT7, RECQL4, SHMT2, IDH3B, CYB561A3, INIP, TMCO6, NPRL2, RPL35A, GPR162, SLC25A22, AGBL5, SH3TC2, NUCB1, SH2B1, FBXW5, RAP1GDS1, NVL, DMPK, RPL10A, NIPAL1, MTCH1, DIMT1, SEC22C, RNF31, PPP4C, AKR1A1, PARP6, ELP4, SRRT, HTR7, SPG7, ATXN2L, IMMP1L, TDP1, PLPP5, SEPTIN7, TFPI2, HAUS1, ZNF692, AMPD2, PSMC6, USP7, THAP5, NEBL, HSF2BP, ZNF846, SPRYD3, ADAM32, WBP2, DTYMK, CLEC16A, NOL8, AMDHD2, TRMT9B, PLOD3, YIF1A, KIFC3
